Paper: PMC11345229
Gene lists read by software from the paper's tables and supplementary files (Rummagene). Names were converted to human gene symbols, whatever the organism studied; row order is not kept.

Column: Table1.docx-1-Antibodies
Genes (10): CLDN1 CLDN2 CLDN3 CLDN7 GAPDH MAPK8 MMP7 MMP8 OCLN TJP1
